Gene lists read by software from the paper's tables and supplementary files (Rummagene). Names were converted to human gene symbols, whatever the organism studied; row order is not kept.

Genes (11): UBXN4, ANAPC5, GBF1, NCAPD2, EPRS1, HECTD1, EXOC4, AIMP2, UBR4, USP5, PRKDC
Column: v1.xml-Table_1-Proteina

Paper: PMC5578454
